Source: Rummagene, which extracts columns of genes from supplementary tables. Genes are given as human symbols even where the study used another organism, and not in the table's order.

Genes (12): AMBRA1, ATG12, ATG16L1, ATG3, ATG4B, ATG5, ATG7, BECN1, MAP1LC3A, PIK3C3, ULK1, UVRAG
Column: main.nxml--Protein
Caption: inflammatory and immune responses, (2) cell death, (3) genomic stability, and (4) cell proliferation (**Table 2**)  Major cellular functions involving components of the autophagy machineryATG7InitiationBECN1NucleationFusionULK1ATG12ElongationVPS34ATG4BCargo selectionUVRAGATG5LC3ATG16L1AMBRA1UnclearATG3

Paper: PMC7173070
